Source: Rummagene, which extracts columns of genes from supplementary tables. Genes are given as human symbols even where the study used another organism, and not in the table's order.

Genes (412): ABHD2, ABHD4, ABL1, ACP1, ACTG1, ADAMTSL1, ADCY10, AFAP1L1, AFP, AKT1, AKT2, AKT3, ANGPTL2, ANGPTL4, ANKRD13C, ANXA2, ANXA5, APOBEC3G, AR, ARHGDIA, ARHGDIB, ARHGEF7, ATF2, ATF4, BAD, BAG1, BAG4, BAK1, BAX, BCAR1, BCL2, BCL2L1, BCL2L11, BCL2L15, BCL2L2, BDNF, BID, BIN1, BIRC3, BIRC5, BMF, BMP6, BNIP3, BNIP3L, BRAF, BRCA2, BSG, BST2, BUB1, BUB3, CALR, CASP10, CASP2, CASP3, CASP6, CASP8, CASP9, CAV1, CBL, CCAR2, CCDC178, CCDC80, CCN1, CCN2, CCN6, CCND1, CCR7, CD151, CD24, CD36, CD44, CD63, CDC25C, CDC42, CDCP1, CDH1, CDH2, CDH3, CDK1, CDK11A, CDK11B, CDKN1A, CDKN1B, CDKN2A, CDKN3, CEACAM1, CEACAM3, CEACAM4, CEACAM5, CEACAM6, CEACAM8, CEBPB, CEMIP, CFLAR, CHEK2, CLDN1, CLU, COL13A1, COL4A2, CPEB2, CPT1A, CRABP2, CRIPTO, CRYAB, CRYBA1, CSK, CSNK2A1, CSPG4, CTBP1, CTNNA1, CTNNB1, CTNND1, CTTN, CXCL12, CXCL8, CXCR4, CYCS, DAP3, DAPK1, DAPK2, DLG1, DOCK1, DYNLL2, E2F1, EDA2R, EDAR, EDIL3, EEF1A1, EEF2K, EGF, EGFR, EHMT2, EIF2AK3, ELANE, ELK1, ENDOG, EPHA2, EPHB6, ERBB2, ETV4, EZH2, EZR, F10, F3, FADD, FAS, FASLG, FASN, FBLIM1, FER, FGF2, FN1, FOXA1, FOXC2, FOXO3, GDF2, GKN1, GLI2, GLO1, GLUD1, GNE, GRHL2, GSK3B, HAVCR2, HGF, HIF1A, HK2, HMCN1, HMGA1, HMOX1, HRAS, HSP90B1, HSPB1, HTRA1, ID2, IFI27, IGF1, IGF1R, IKBKG, IL6, ILK, INHBB, IQGAP1, IRF6, ITGA2, ITGA3, ITGA4, ITGA5, ITGA6, ITGA8, ITGAV, ITGB1, ITGB3, ITGB4, ITGB5, ITPRIP, JUP, KDM3A, KDR, KL, KLF12, KRAS, KRT14, LAMA3, LAMB3, LAMC2, LATS1, LDHA, LGALS1, LGALS3, LMO3, LPAR1, LRP1, LTB4R2, LTF, MAD2L1, MAOA, MAP2K1, MAP2K2, MAP3K1, MAP3K7, MAPK1, MAPK11, MAPK3, MAPK8, MAVS, MCL1, MDM2, MET, MGAT5, MMP11, MMP13, MMP2, MMP9, MNX1, MSLN, MTA1, MTDH, MTOR, MUC1, MYBBP1A, MYC, MYH9, MYO5A, NDRG1, NFE2L2, NGF, NKX2-1, NOTCH1, NOTCH3, NOX4, NQO1, NRAS, NTF3, NTRK1, NTRK2, NTRK3, OCLN, OGT, OLFM3, ONECUT1, PAK1, PAK2, PAK3, PAK4, PARP1, PBK, PCNA, PDCD4, PDCD6IP, PDGFRB, PDK4, PDPK1, PHLDA2, PIK3C2B, PIK3CA, PIK3CB, PIK3CG, PIK3R1, PIK3R2, PIK3R3, PIN1, PIP5K1C, PITPNC1, PLAT, PLAU, PLAUR, PLG, PLK1, PPARG, PPP1R13B, PPP2CA, PPP2R1A, PPP2R2D, PPP2R5A, PRDX4, PRKACA, PRKCA, PRKCI, PRKCQ, PRKD1, PRP4K, PTEN, PTGS2, PTHLH, PTK2, PTK2B, PTK6, PTPN1, PTPN11, PTRH2, PXN, PYCARD, QSOX1, RAC1, RAC3, RACK1, RAD9A, RAF1, RANBP9, RB1, RBFOX2, RBL2, RELA, RHOA, RHOB, RHOC, RHOG, RHOQ, RIPK1, ROCK1, RPS6KA3, RPS6KB1, S100A4, S100A7, SATB1, SCRIB, SDCBP, SERPINA1, SERPINB1, SERPINE1, SESN1, SESN2, SESN3, SETD2, SFN, SFRP1, SH3GLB1, SHC1, SIK1, SIK2, SIRPA, SIRT1, SIRT3, SIRT6, SKP2, SLC2A1, SLC39A6, SLCO1B3, SMAD4, SMAD7, SMARCE1, SNAI2, SOD2, SP1, SPHK1, SPIB, SPINK1, SPP1, SRC, SRSF3, STAT3, STK11, STK38, TAGLN, TFDP1, TGFB1, THBS1, TIAM1, TIMP1, TLE1, TLE5, TLN1, TLR3, TNC, TNFRSF10B, TNFRSF12A, TNFRSF1A, TNFSF10, TP53, TP63, TP73, TPM1, TRAF2, TRIM31, TSC2, TSG101, TUBB3, TWIST1, UBE2C, VEGFA, VPS37A, VTN, XAF1, XIAP, YAP1, YWHAZ, ZBTB7A, ZEB1, ZEB2, ZNF304, ZNF32
Column: mmc2.xlsx-Sheet1-BRMS1

Genes (493): A2M, ABRACL, ACTA1, ACTA2, ACTG2, ACTN1, ADAM12, ADAMTS12, ADAMTS16, ADAMTS2, ADAMTS4, ADGRA2, ADGRB2, AEBP1, AGRN, AGT, AHCY, AHNAK, ALDH1A3, ALDH1B1, ALDH9A1, AMIGO2, ANGPTL2, ANKH, ANO1, ANTXR1, ANXA3, AP1M2, APCDD1, APLN, ARRDC4, ARSI, ASPN, BAALC, BCAT1, BDH1, BEX2, BGN, BICC1, BMP1, BMP2, BPIFB1, BSPRY, C1QTNF1, C1QTNF3, C1QTNF6, C6orf15, CALD1, CAMK2N1, CARD10, CAV2, CAVIN1, CCDC8, CCDC80, CCN1, CCN2, CCN4, CCN5, CCND1, CD248, CDH11, CDKN1A, CEACAM6, CEMIP, CERCAM, CFH, CHADL, CHKA, CHPF, CILP2, CITED4, CKB, CKMT1A, CKMT1B, CLCF1, CLEC11A, CLIP3, CLMP, CNN1, CNN2, CNTN1, COL10A1, COL11A1, COL12A1, COL15A1, COL16A1, COL18A1, COL1A1, COL1A2, COL3A1, COL4A1, COL4A2, COL5A1, COL5A2, COL5A3, COL6A1, COL6A2, COL6A3, COL7A1, COL8A1, COL8A2, COLEC12, COMP, COPZ2, CPE, CPQ, CPXM1, CREB3L1, CRISPLD2, CRMP1, CSAG3, CSPG4, CTAG2, CTHRC1, CTSK, CUEDC1, CYB561, CYGB, CYP26B1, DAAM2, DAB2, DACT1, DCHS1, DCN, DES, DIO2, DKK3, DLC1, DLL1, DMBT1, DPP4, DPYSL3, ECM1, ECM2, ECRG4, EDIL3, EDNRA, EFEMP2, EFNB2, EGLN3, EHD2, ELN, EMILIN1, ENPP1, EPCAM, EPDR1, EPYC, ERBB3, ESRP2, EVA1A, EVC, F11R, F2R, F2RL1, F3, F8A1, FAM180A, FAM241B, FAP, FAT2, FBLN1, FBLN2, FBLN5, FBN1, FBXL7, FERMT2, FGF1, FGF7, FGFR1, FHL2, FHOD3, FIBIN, FILIP1L, FKBP10, FKBP4, FLNC, FMO1, FMOD, FN1, FNDC1, FOXF2, FOXI1, FRMD6, FSD1, FST, FSTL1, FURIN, FXYD6, FZD8, GALNT10, GAS1, GASK1B, GDPD5, GGCT, GJA1, GJA5, GJB2, GLDC, GLI3, GLIS2, GLT8D2, GPC1, GPC6, GPX8, GREM1, GRP, GRTP1, GSN, GSTA1, GUCY1B1, GXYLT2, H4C9, HAS2, HAS3, HEG1, HEPH, HEY2, HEYL, HMCN1, HSBP1L1, HSPA1B, HSPG2, HTRA1, HTRA3, IBSP, ID2, ID3, IFFO2, IFITM2, IGFBP3, IGFBP5, IGFL3, IGSF21, IL17B, IL22RA2, INHBA, INHBB, IQANK1, ISM1, ITGA11, ITGA5, ITGAV, ITGB5, ITGBL1, JAG1, JPH2, KANK2, KDF1, KDR, KIF26B, KIRREL1, KRT14, KRT17, KRT75, KRTCAP3, LAMA4, LAMB1, LAMB2, LAMP5, LEFTY2, LIF, LIMA1, LIMS2, LMOD1, LOX, LOXL1, LOXL2, LPAR1, LPAR3, LRP1, LRRC15, LRRC17, LRRC32, LSM1, LTBP2, LTBP3, LUM, LZTS1, MAGED1, MANEAL, MARCKSL1, MARVELD1, MATN3, MATN4, MCAM, MCCC1, MEIS3, MFAP5, MGST1, MMP1, MMP10, MMP11, MMP13, MMP14, MMP15, MMP2, MMP28, MMP3, MN1, MRC2, MSC, MSRB3, MUC7, MXRA5, MXRA7, MXRA8, MYADM, MYB, MYH9, MYL9, MYLK, MYO1D, NBL1, NDN, NEDD9, NFASC, NFATC1, NFATC4, NID1, NID2, NMNAT3, NNMT, NOTCH3, NPR2, NPTX2, NPY, NRP1, NT5E, NYNRIN, OLFML2A, OLFML2B, OLFML3, OMD, OVOL2, P3H2, P3H3, PALLD, PCDH1, PCDH18, PCDHGC3, PCOLCE, PCP4, PCP4L1, PDCD2L, PDCD4, PDE3A, PDGFA, PDGFB, PDGFRA, PDGFRB, PDGFRL, PDLIM4, PDLIM7, PDPN, PENK, PGAP6, PHLDA1, PHLDA3, PHLDB2, PIR, PKM, PLAAT1, PLAT, PLAU, PLCD3, PLEKHA6, PLEKHG2, PLPP2, PLPP4, PLS3, PMEPA1, PMP22, PODN, PODNL1, POSTN, POU2AF3, PPEF1, PPFIBP1, PPIC, PPIF, PROCR, PROS1, PRR16, PRR27, PRRX1, PRSS23, PRSS3, PRXL2A, PTHLH, PXDC1, PXDN, RAB25, RAB31, RARRES2, RASL11B, RASSF10, RBPMS2, RFLNB, RGCC, RGS4, ROR2, RRBP1, RSPO1, RUNX2, S100A3, SCARF2, SCD5, SCG2, SCG5, SDC1, SDC2, SEMA3B, SEMA5A, SERPINE1, SERPINF1, SERPINH1, SFRP2, SFRP4, SGPP2, SHISA4, SHISAL1, SLC22A17, SLC25A23, SLC25A37, SLC5A6, SLIT3, SMIM3, SMKR1, SMOC1, SMOC2, SMPDL3B, SMTN, SNAI2, SNTB1, SORBS3, SPARC, SPNS2, SPOCK1, SPON1, SPON2, SPP1, SPRY4, SRPX, SRPX2, STYK1, SULF1, SULF2, SUSD4, SYNDIG1, TAFA5, TAGLN, TBX18, TBX2, TBX3, TGFB1I1, TGFB2, TGFB3, TGFBI, THBS1, THBS2, THY1, TIMP2, TIMP3, TMEM200B, TMEM204, TMEM47, TMPRSS13, TNC, TNFAIP6, TNNI2, TNS2, TNS4, TPBG, TPM1, TPM2, TRO, TSPAN18, TSPAN2, TSPAN9, TTC22, TUBB2A, TWIST1, ULBP2, UNC5B, VCAN, VIM, WIPF3, WLS, WNT2, WNT5A, ZCCHC24, ZFHX4, ZNF703
Column: mmc4.xlsx-Sheet1-RP11-336A10_4

Genes (50): ABRACL, ADAMTS12, ADGRA2, ALDH9A1, BEX2, BMP1, CCN5, CERCAM, CFH, CHADL, COL18A1, COL1A1, COL1A2, COL3A1, COL5A1, COL5A3, CREB3L1, ECM1, EFNB2, EPCAM, FAP, GLDC, GSTA1, HEYL, IGSF21, ITGA5, KRTCAP3, LAMA4, LIMA1, LOXL1, LRRC32, MMP28, MSC, NID2, NMNAT3, NRP1, OLFML2B, PDGFRB, PLAU, PODN, PPIC, PRSS23, SERPINE1, SFRP4, SMPDL3B, SPARC, TGFB3, TGFBI, THY1, ZNF703
Column: mmc5.xlsx-Sheet1-Prognostic_anoikis_subtyping-related_genes_in_TNBC

Paper: PMC12053675
